Paper: PMC6791913
Gene lists read by software from the paper's tables and supplementary files (Rummagene). Names were converted to human gene symbols, whatever the organism studied; row order is not kept.

Column: 11517_2019_Article_2021.nxml--Equipment_class
Caption: to an SM frequency of 2 years, as specified in technical manuals. In Table **8**  SM coverage rateCMOTOPUTCANSELBVPOACHECGLSCDEFPSOOORMON
Genes (7): UTP25, OPRL1, FGFR3, PXDN, PIPOX, THOP1, ARHGEF1
